Paper: PMC12753599
Gene lists read by software from the paper's tables and supplementary files (Rummagene). Names were converted to human gene symbols, whatever the organism studied; row order is not kept.

Column: 12672_2025_3694_MOESM2_ESM.csv--Unnamed_0; 12672_2025_3694_MOESM2_ESM.csv--probe_id
Genes (28): JAK1, GPER1, STS, EGFR, CTSH, NPY5R, JAK3, NR4A1, MAPK10, ADRB2, TLR4, SRD5A1, IKBKB, LIPE, HTR2B, APP, ADRA2A, HSD11B1, EPHX1, MIF, DPP4, NR3C1, ALDH2, IGF1R, KISS1R, NR1H3, AOC3, ADRB1

Column: 12672_2025_3694_MOESM4_ESM.csv--Common_name
Genes (161): HTR7, HSD17B3, ADRA1A, ADORA1, AOC3, GRIN2B, NR1H2, PHLPP2, DRD2, ADRB1, OPRD1, NR1H3, HASPIN, ADRA1D, CHRM2, MET, DRD1, ADRA1B, ESRRA, FAP, LIPE, OPRK1, DYRK2, PLA2G6, AR, NPY5R, CHRNA4, ALOX12, PRSS1, CHRM1, MIF, ABCC1, IGF1R, GPR55, TRPA1, SRD5A1, NOS1, STS, SIGMAR1, IKBKB, CTSH, DPP8, SLC6A2, P2RX7, HSD17B1, TBXA2R, QPCT, HTR2B, SCN4A, GPER1, ADCY10, HTR4, CYP2D6, CYP24A1, CTSB, PGR, ESR2, CA2, HTR1B, KCNN4, SCN2A, DPP9, CEL, GRM5, HRH4, FLT3, TBXAS1, CYP2A6, NISCH, HTR1F, DRD4, ESR1, CYP2C9, KCNH2, ADRB2, TLR4, APP, CYP2C19, HTR2A, HSD11B1, CTSS, CA1, KISS1R, ADRA2A, IMPDH2, PRKDC, OPRM1, TAAR1, IDO1, HTR5A, CHRM3, CYP19A1, ADRA2C, PTPRCAP, TTR, FGFR1, KCNMA1, CYP1A2, MAPK10, DPP7, TACR2, HRH3, HDAC6, DPP4, PRCP, F2, CXCR1, HDAC3, ALOX5, DRD3, CTSL, HTR1A, AVPR2, HTR1E, JAK2, NR4A1, SCN5A, GCGR, HTR2C, KCNA3, CHUK, ADRB3, EPHX2, ALOX15, SLC6A4, LTB4R, SHBG, XPO1, NR1H4, ADORA3, ESRRB, CHRM4, DRD5, ACHE, ALDH2, CCR4, NR3C1, POLA1, CHRNA7, GSK3B, TNKS2, EGFR, SLC6A3, HTR1D, JAK1, CTRB1, NR1I3, NR1I2, HTR6, TACR1, CTSK, JAK3, CASR, EPHX1, EBP, MAPK14, CYP51A1, ADRA2B, CYP3A4, CYP17A1, SRC
